Paper: PMC6584039
Source: Rummagene, which extracts columns of genes from supplementary tables. Genes are given as human symbols even where the study used another organism, and not in the table's order.

Column: v1.xml-Table_2-Gene_locus_or_intervention
Genes (7): APC, CDK5RAP2, CFTR, CPAP, MECP2, PHOX2B, SFTPB
